Source: Rummagene, which extracts columns of genes from supplementary tables. Genes are given as human symbols even where the study used another organism, and not in the table's order.

Genes (2080): AAMP, AAR2, ABCA3, ABCA5, ABCB8, ABCF3, ABCG1, ABHD12, ABHD17C, ABI3, ABITRAM, ACAA2, ACAD9, ACADS, ACADVL, ACAP2, ACAT2, ACE, ACIN1, ACOT2, ACSL4, ACTA2, ACTL6A, ACTMAP, ACTR1A, ACTR6, ACVR1, ACVR2A, ACVR2B, ACVRL1, ADA, ADAMTSL2, ADAR, ADARB1, ADGRE5, ADGRF5, ADGRL2, ADIPOR1, ADM, ADNP2, ADPRH, ADRB2, AFAP1, AFAP1L1, AFF1, AFF3, AGA, AGAP1, AGAP6, AGO2, AHCY, AJAP1, AKAP10, AKIP1, AKIRIN2, AKT1S1, AKTIP, ALDH16A1, ALDH2, ALDH3A2, ALG11, ALG12, ALG14, ALG2, ALG8, ALKBH1, ALKBH5, ALKBH7, ALPK3, AMFR, AMIGO2, AMN1, AMZ2, ANAPC4, ANGEL1, ANGPTL4, ANKAR, ANKFY1, ANKIB1, ANKRD13A, ANKRD13C, ANKRD17, ANKRD27, ANKRD33B, ANKRD49, ANO10, ANXA1, ANXA3, ANXA6, ANXA7, AP1B1, AP1M1, AP2B1, AP2M1, AP3M2, AP3S1, AP3S2, AP4M1, AP4S1, AP5Z1, APBB1, APCDD1, APEX2, APH1A, APLN, APMAP, APOL3, APP, AQP1, AQR, AR, AREG, ARF4, ARFGEF1, ARFGEF2, ARFIP1, ARFIP2, ARHGAP12, ARHGAP18, ARHGAP25, ARHGAP26, ARHGAP31, ARHGAP45, ARHGEF12, ARHGEF3, ARHGEF38, ARHGEF40, ARID3B, ARIH2, ARL16, ARL6IP6, ARL8A, ARMC7, ARMCX1, ARMH3, ARNT, ARPC1A, ARPC5, ARRB1, ARRDC3, ARSD, ARSG, ARV1, ASAP1, ASB6, ASB9, ASF1A, ASH1L, ASPSCR1, ASTE1, ASXL1, ATAD2, ATF2, ATF3, ATF7IP2, ATG13, ATG16L2, ATG4A, ATG4B, ATG9A, ATOH8, ATP11B, ATP13A1, ATP2B4, ATP5F1B, ATP6AP1, ATP6V0A1, ATP6V0D1, ATP6V1B2, ATP6V1C1, ATPAF1, ATXN10, ATXN1L, AUH, AUTS2, AVIL, B3GALNT1, B4GALT1, B4GAT1, BACH1, BAG5, BAIAP2, BAK1, BATF, BATF2, BAZ2A, BBC3, BBS4, BCAR3, BCAS3, BCL10, BCL2L1, BCL2L13, BCL3, BCL6B, BCOR, BCR, BCS1L, BECN1, BEND7, BEX5, BGN, BICD2, BICRAL, BIN1, BLOC1S3, BLTP1, BLTP3A, BNIP3, BPGM, BRAP, BRD1, BRD3OS, BSG, BTBD9, BTD, BTG3, BTN2A2, BTN3A1, BTN3A2, BTN3A3, BTNL8, C11orf24, C11orf68, C17orf58, C18orf32, C1D, C1GALT1, C1orf115, C20orf96, C3orf38, C6orf120, C6orf62, C8orf58, C8orf76, CA2, CA4, CA8, CAB39, CABIN1, CALCOCO2, CAMK2G, CAMLG, CAP1, CAPN1, CAPN2, CAPN7, CAPZA2, CARD8, CASP1, CASP3, CASP7, CASP8AP2, CAT, CAV2, CAVIN2, CBFB, CBLL1, CBR1, CCDC127, CCDC159, CCDC186, CCDC71, CCDC88A, CCDC88C, CCDC91, CCND3, CCNG1, CCNH, CCNY, CCP110, CCRL2, CCT3, CCZ1, CD14, CD22, CD274, CD2AP, CD300LG, CD40, CD47, CD69, CD74, CD82, CD83, CD99L2, CDC23, CDC26, CDC42EP1, CDC42EP4, CDC42SE1, CDC50A, CDH13, CDH5, CDK13, CDK2, CDK2AP1, CDK2AP2, CDK5, CDK5RAP2, CDKAL1, CDKL5, CDKN1B, CDKN2B, CDKN2D, CEBPB, CEP164, CEP41, CEP57L1, CEP89, CERS2, CES2, CETN3, CETP, CFL2, CGRRF1, CHCHD1, CHCHD3, CHD4, CHFR, CHID1, CHL1, CHLSN, CHMP1A, CHMP1B, CHMP5, CHMP7, CHRM2, CHRM3, CHRNA10, CHST1, CHST2, CHST3, CHTF8, CHUK, CIAPIN1, CIB1, CIITA, CINP, CITED2, CITED4, CLCN4, CLCN6, CLDN15, CLDN5, CLDND1, CLEC1A, CLEC4E, CLK3, CLPTM1, CMPK2, CMTM3, CMTM6, CMTM7, CMTM8, CNDP2, CNEP1R1, CNN3, CNOT2, CNOT8, CNPPD1, CNPY2, CNTD1, CNTNAP3B, CNTRL, COASY, COG8, COL18A1, COL4A1, COLEC10, COMMD10, COMMD9, COMTD1, COP1, COPS4, COPS5, COPS7A, COQ5, COQ9, CORO1B, CORO2B, CPM, CPPED1, CPQ, CPSF6, CPSF7, CPT1A, CRACDL, CRADD, CRBN, CRCP, CREB3L2, CREB5, CREG1, CRELD1, CRELD2, CRK, CRLS1, CRNKL1, CRY1, CSF1, CSNK1E, CSNK1G1, CSPG4, CSPP1, CSRP1, CSTPP1, CTBP1, CTDSP1, CTNND1, CTNS, CTSA, CTSB, CUL4B, CUL5, CWC22, CWF19L1, CWF19L2, CX3CL1, CXCL10, CXCL16, CXXC1, CYB561, CYB561D2, CYB5D2, CYB5R1, CYBC1, CYFIP1, CYP2U1, CYP3A5, DACH1, DAG1, DAGLB, DAP, DAPK3, DARS2, DAZAP2, DCAF10, DCAF16, DCAF8, DCBLD1, DCK, DCPS, DCTN1, DCTN2, DCTN4, DDB2, DDHD2, DDIT4, DDX39A, DDX41, DDX54, DDX56, DDX59, DDX60, DECR1, DELE1, DENND2B, DENND3, DENND5B, DENND6A, DEPP1, DERA, DERL2, DHFR2, DHRS7, DHX38, DHX58, DHX8, DIP2B, DISP1, DLGAP4, DLL4, DMPK, DNAJA4, DNAJB1, DNAJB11, DNAJB5, DNAJB6, DNAJC1, DNAJC16, DNAJC18, DNAL1, DNAL4, DNM3, DNMBP, DOCK4, DOCK9, DOLK, DONSON, DPAGT1, DPEP2, DPF2, DPH7, DPYSL2, DPYSL3, DRAM1, DRC4, DRG1, DRG2, DSTYK, DUSP1, DUSP10, DUSP11, DUSP12, DUSP18, DUSP3, DUSP7, DYRK1A, DYRK2, EAPP, ECI2, ECM1, ECPAS, EDA, EDEM2, EDIL3, EDN2, EDNRB, EDRF1, EED, EEF1AKMT2, EEPD1, EFNB1, EHD1, EHD2, EHD3, EHMT1, EID2, EIF1, EIF2B1, EIF2B2, EIF3C, EIF3J, EIF4A2, EIF4ENIF1, EIF5AL1, ELAPOR2, ELK4, ELMO2, ELOA, ELP2, EMC1, EMCN, EMID1, EML1, EML3, EMP2, EMP3, ENHO, ENO2, ENPP1, ENPP4, EPAS1, EPB41, EPB41L2, EPHB4, EPM2AIP1, EPSTI1, ERAP2, ERI3, ERN1, ERRFI1, ERV3-1, ERVK3-1, ESAM, ESD, ESS2, ETAA1, ETFA, ETFRF1, ETS1, ETV6, EXD2, EXOC2, EXOC3L1, EXOC7, EXOC8, EXOG, EXOSC1, EXOSC10, EXOSC6, EXPH5, EXT2, EYA3, F2RL3, FADD, FAM111A, FAM124A, FAM13A, FAM156A, FAM219B, FAM220A, FAM229B, FAM3A, FAM50A, FAM53B, FAM76B, FAM89A, FAR2, FARP1, FARP2, FAS, FASTK, FASTKD4, FAT1, FAXDC2, FBH1, FBXL12, FBXL14, FBXL15, FBXL20, FBXO21, FBXO25, FBXO28, FBXO32, FBXO42, FBXO7, FBXO8, FCGRT, FCN3, FCSK, FDXR, FER, FERMT3, FES, FEZ1, FGF12, FGFR1, FGR, FHL1, FICD, FIP1L1, FIZ1, FJX1, FKBP15, FKBP1A, FKBP5, FKTN, FLT4, FLYWCH1, FMNL2, FN3KRP, FNBP1L, FNDC3A, FOCAD, FOS, FOXF1, FOXK2, FOXN2, FRS2, FRY, FSAF1, FSTL3, FSTL4, FTO, FUCA1, FUCA2, FUT1, FZD4, FZR1, GABARAPL1, GABPB1, GADD45B, GALC, GALK2, GALNS, GALNT11, GALNT18, GATA3, GATAD2A, GATC, GBA1, GBA2, GBP1, GBP4, GCDH, GCLM, GCOM1, GDE1, GDI1, GEN1, GFOD2, GIMAP2, GIPC1, GIT2, GLB1, GLO1, GLT8D1, GLUD1, GLYR1, GMCL1, GMPS, GNA13, GNAI2, GNAI3, GNG5, GNG7, GNL2, GNPDA1, GNPDA2, GOLGA7, GOLM2, GOLPH3, GPAA1, GPAT4, GPATCH3, GPATCH8, GPBP1L1, GPD1L, GPER1, GPN1, GPR108, GPS1, GPX1, GPX3, GRAMD2B, GRAP, GRK2, GRK5, GRM8, GRN, GSTM3, GSTT2, GTF2A1, GTF2F1, GTF2H2, GTF2H2C_2, GTF3C1, GTF3C4, GTF3C5, GTPBP2, GTPBP3, GTPBP8, GUSB, GYG1, GYS1, H2AX, H6PD, HACL1, HADH, HADHA, HARS1, HARS2, HAUS1, HCFC2, HDDC3, HDX, HEATR5B, HECW2, HERC3, HERC6, HGS, HIBCH, HIKESHI, HILPDA, HINFP, HIPK2, HIRIP3, HIVEP1, HIVEP2, HLA-B, HLA-DQA1, HLA-DQB1, HLA-DRA, HLA-DRB1, HLA-DRB5, HMBOX1, HMG20B, HMGCS1, HMGN4, HNRNPA0, HOMEZ, HOPX, HOXB5, HPCAL1, HPGD, HSD17B10, HSD17B11, HSD17B7, HSPA13, HSPB8, HSPE1, HTATIP2, HTR3C, HYAL2, IAH1, IBA57, ICAM1, ICAM2, ICMT, IDE, IDH2, IDH3G, IER2, IFFO1, IFI27, IFI35, IFI44, IFIT2, IFNAR1, IFNAR2, IFNGR1, IFNGR2, IFRD1, IFT122, IFT140, IFT46, IFT52, IFT80, IFT81, IGSF8, IL15, IL15RA, IL17RC, IL1RAP, IL27RA, IL2RG, IL32, IL33R, IL7R, ILK, ING1, INMT, INPP5K, INPPL1, INTS12, IP6K2, IPO5, IPO9, IQCB1, IRAK2, IRAK3, IREB2, IRF1, IRF2, IRF3, ISG20, IST1, ITFG2, ITGA1, ITGA10, ITGA3, ITGA4, ITGA5, ITGB5, ITM2B, IVNS1ABP, JADE2, JAK1, JAM3, JDP2, JHY, JKAMP, JMJD6, JOSD2, JUN, JUNB, JUP, KALRN, KANSL2, KARS1, KAT6A, KCNC4, KCNMB1, KCNN2, KDELR1, KDM1A, KDM3A, KDM4C, KDM5B, KDM5C, KDM6B, KDR, KEAP1, KHDRBS2, KIAA0513, KIAA1217, KIAA1549, KIDINS220, KIF17, KIF9, KIN, KITLG, KL, KLC1, KLF10, KLF4, KLF6, KLF7, KLHDC8B, KLHL28, KMT2C, KMT2D, KMT5A, KPNA2, KYAT1, KYAT3, LAMA5, LAMP2, LAP3, LAPTM4A, LARP1B, LARP4B, LARP6, LATS1, LCMT1, LCP2, LDLRAP1, LENG1, LEPROTL1, LGMN, LGR5, LHFPL6, LIMK2, LMBR1, LMF1, LMF2, LMNA, LMO7, LMTK2, LNX1, LONP1, LOXL2, LPAR6, LPCAT3, LPIN2, LRATD2, LRCH1, LRPAP1, LRRC23, LRRC28, LRRC40, LRRC41, LRRC47, LRRC49, LRRC8A, LRRC8B, LRSAM1, LRWD1, LSM14A, LSM6, LSR, LTBR, LTC4S, LTK, LUC7L, LUC7L2, LUZP1, LY6E, LYPLA2, LYSMD1, LZTR1, M6PR, MAD1L1, MAD2L1BP, MAEA, MAFF, MAG, MAGED2, MAGEF1, MAIP1, MAK, MAN1A2, MAN1C1, MAN2B1, MAP2K1, MAP3K20, MAP7D1, MAPK1, MAPK7, MAPKAP1, MAPKAPK2, MAPKAPK5, MAPRE2, MARCHF5, MARCHF7, MARVELD2, MAST2, MBD1, MBOAT2, MBP, MCEE, MCM7, MCRS1, ME1, ME2, MEAF6, MED12, MED13, MED21, MED25, MED27, MED29, MED6, MED7, MEF2A, MEIS1, MESD, METTL21A, METTL25B, METTL26, METTL5, MFAP3, MFN1, MFNG, MFSD11, MFSD6, MFSD8, MGAT1, MICALL1, MID2, MIEF1, MIER2, MIER3, MIF4GD, MINDY1, MINDY2, MINDY4, MINPP1, MKLN1, MKNK2, MKRN1, MKRN2, MLXIP, MN1, MOB1A, MOB2, MOB3A, MOB3C, MOCS1, MON1B, MORC3, MOSPD1, MPG, MPP1, MPP3, MPPE1, MRGBP, MRI1, MRM2, MRPL10, MRPL2, MRPL28, MRPL30, MRPL34, MRPL44, MRPL49, MRPL55, MRPS18B, MRPS22, MRPS27, MRPS30, MRPS9, MSANTD4, MSL3, MSN, MTF2, MTFR1L, MTHFR, MTM1, MTMR14, MTMR6, MTR, MTSS1, MUL1, MUS81, MVD, MVP, MXD4, MYADM, MYBBP1A, MYCBP, MYG1, MYLK, MYO6, MYZAP, N4BP1, N4BP3, NAA80, NAALADL1, NAB1, NADSYN1, NAXD, NBAS, NBEAL1, NBN, NBPF15, NBPF19, NBPF8, NBPF9, NCALD, NCAPD2, NCAPH2, NCBP2AS2, NCK1, NCKIPSD, NCOA3, NCOA4, NDEL1, NDNF, NDRG2, NDUFA9, NDUFAF7, NDUFC2, NDUFV1, NECAP2, NECTIN2, NEDD1, NEDD4, NEDD4L, NEDD9, NEIL2, NEK2, NELFA, NETO2, NEURL1B, NFATC1, NFIX, NFKB1, NFKB2, NFKBIZ, NFS1, NGLY1, NGRN, NHERF1, NHERF2, NHLRC2, NIN, NINJ1, NIPA2, NIPAL2, NIPAL3, NIPSNAP1, NIPSNAP3A, NISCH, NIT2, NKX3-1, NLGN4X, NME4, NMNAT1, NMUR1, NOAZFP, NOD2, NOL3, NOS2, NOSTRIN, NOVA2, NPC1, NPRL2, NPTN, NR1H2, NR2C1, NR2C2, NR2F6, NR4A1, NRAS, NRP1, NSL1, NSMCE2, NSMCE4A, NSUN5, NSUN6, NT5C, NTN4, NUAK2, NUB1, NUCB1, NUDT5, NUMB, NUP160, NUP37, NUP54, NUP85, NUP88, NXPH3, OAS1, OAS2, OBSCN, OFD1, OGDH, OGFR, OGT, OLA1, OLFML3, OPA1, OPHN1, OPTN, OS9, OSBPL2, OSTF1, OTUD1, OXLD1, OXR1, P2RX7, P4HB, P4HTM, PAAF1, PABIR1, PACRGL, PACS1, PACSIN2, PAFAH1B2, PAG1, PALD1, PALS1, PAPOLG, PAPSS2, PARD3, PARP2, PARP3, PARVB, PATZ1, PBXIP1, PCDH1, PCDH12, PCDHB11, PCMT1, PCMTD2, PCNX3, PCNX4, PCTP, PDCD1LG2, PDE1C, PDE3B, PDE4B, PDE5A, PDGFB, PDIA3, PDIA5, PDIA6, PDLIM1, PDRG1, PDSS1, PDXK, PDZD8, PEDS1, PEF1, PEPD, PEX1, PEX13, PEX16, PEX19, PEX2, PEX26, PEX3, PFKL, PGAM5, PGM2, PHF14, PHF2, PHF21A, PHLDA1, PHLDA3, PHLDB1, PHLPP1, PHYHD1, PIAS1, PIAS3, PID1, PIEZO1, PIGA, PIGF, PIGK, PIGO, PIGT, PIGV, PIH1D1, PIK3IP1, PIKFYVE, PIM3, PINK1, PIP5K1A, PIP5K1B, PIP5K1C, PITHD1, PITPNM2, PKN1, PKP1, PLA2G4C, PLAA, PLAGL1, PLAGL2, PLAU, PLBD2, PLCD1, PLCG1, PLD3, PLEKHA1, PLEKHA2, PLEKHG1, PLIN2, PLK3, PLOD1, PLPBP, PLS3, PLXNA2, PLXNB2, PLXND1, PML, PMPCA, PMPCB, POGZ, POLD3, POLE3, POLG, POLI, POLK, POLR1G, POLR3C, POM121, POMK, POP4, POPDC2, POT1, PPA2, PPARD, PPARGC1B, PPCS, PPIAP40, PPM1D, PPM1G, PPP1R15A, PPP1R8, PPP2CA, PPP2R1A, PPP2R5A, PPP2R5D, PPP3CC, PPP5C, PPP6C, PPT1, PRDM2, PRDM4, PRDX1, PRDX3, PREP, PREX1, PRIMPOL, PRKAB1, PRKACA, PRKCE, PRKCSH, PRKG1, PRKRIP1, PRMT2IP, PROSER1, PRPF18, PRPF39, PRPS1, PRR13, PRR14, PRRG1, PRUNE1, PRX, PSAP, PSEN2, PSMB2, PSMC1, PSMC6, PSMD10, PSMD13, PSME3, PTDSS2, PTGES3, PTGR1, PTGR3, PTK2B, PTPA, PTPN9, PTPRA, PTPRN2, PTTG1IP, PXDN, PXN, QPCT, R3HCC1L, R3HDM1, RAB12, RAB1A, RAB1B, RAB32, RAB33B, RAB3D, RAB5B, RAB7A, RAB9A, RAD23A, RAE1, RANBP9, RANGAP1, RAP1GDS1, RAP2C, RAPGEF1, RAPGEF5, RARB, RASA2, RASAL2, RASL10A, RASSF1, RASSF2, RASSF8, RBBP8, RBM14, RBM23, RBM27, RBM42, RBMS1, RBMXL1, RBSN, RC3H2, RCSD1, RDH10, RDH11, RECK, RECQL, REEP3, REL, RELB, REPS1, RETREG2, RETREG3, RETSAT, RFC1, RFC2, RFX1, RGCC, RGMB, RGS19, RGS3, RGS6, RGS9, RHBDD2, RHOA, RHOBTB1, RIGI, RIMOC1, RIN2, RIOK3, RIOX2, RIPK2, RIPOR1, RIPOR3, RIT1, RLIM, RMDN3, RMND5B, RMP64, RNASEK, RNASET2, RNF103, RNF111, RNF114, RNF121, RNF126, RNF130, RNF135, RNF167, RNF185, RNF19B, RNF24, RNF25, RNF26, RNF34, RNF41, RNPEPL1, RO60, RP9, RPA1, RPA2, RPAP3, RPE, RPN1, RPN2, RPRD1B, RPS26, RPS6KB1, RPS6KB2, RRAGA, RRAGB, RRAS, RRBP1, RREB1, RRM1, RRP1, RRP8, RSAD2, RSBN1, RSRP1, RTEL1, RTL10, RTN1, RTN3, RTN4, RTRAF, RTTN, RUBCN, RUFY2, RUNDC1, RUNX1, RUSC1, RUVBL2, RWDD2B, RWDD4, RXFP1, RXYLT1, S100A3, S100A4, S100PBP, S1PR4, SACM1L, SAFB, SAMD12, SAMD4B, SAMD9L, SATB1, SAYSD1, SC5D, SCAPER, SCARB1, SCLT1, SCML1, SCPEP1, SCUBE1, SDCCAG8, SDHA, SDHAF1, SEC22A, SEC22B, SEC22C, SEC23IP, SEC61A2, SELENBP1, SELENON, SELENOS, SELENOT, SEMA3F, SENP2, SENP7, SEPTIN10, SEPTIN4, SERPINB1, SERPINB6, SERPINB8, SERPINE1, SERPING1, SERPINI1, SERTAD3, SETD1B, SETD3, SETD9, SETDB1, SETX, SF3B3, SF3B4, SFI1, SFR1, SFXN3, SGK1, SGMS1, SGSH, SGTA, SH2B3, SH2D3C, SH3BGRL, SH3PXD2A, SH3RF1, SHKBP1, SHQ1, SHROOM2, SIK2, SIN3B, SIPA1L1, SIPA1L2, SIRAL1, SIRAL2, SIRPA, SIRT5, SIRT6, SKIL, SLBP, SLC10A3, SLC11A2, SLC12A2, SLC12A4, SLC14A1, SLC16A3, SLC17A5, SLC20A1, SLC22A23, SLC25A1, SLC25A11, SLC25A17, SLC25A25, SLC25A33, SLC25A4, SLC26A11, SLC26A2, SLC2A1, SLC2A10, SLC31A2, SLC35A2, SLC35A4, SLC35F6, SLC35H1, SLC37A1, SLC39A11, SLC39A3, SLC3A2, SLC40A1, SLC44A1, SLC61A1, SLC66A3, SLC75A1, SLC8B1, SLC9A9, SLCO2B1, SLCO3A1, SLCO4A1, SMAD4, SMARCE1, SMC6, SMCHD1, SMG7, SMIM14, SMIM30, SMPD1, SMYD3, SMYD5, SNAI1, SNAPC3, SNN, SNRK, SNRNP27, SNRPA1, SNTB1, SNX11, SNX12, SOD2, SORBS1, SORT1, SOSTDC1, SOX13, SOX18, SP100, SP3, SP6, SPARC, SPART, SPATA2, SPATA2L, SPATA33, SPATA7, SPDYE2, SPG7, SPNS2, SPOCK2, SPON2, SPRED1, SPRED2, SPRING1, SPRYD3, SPSB2, SPTSSA, SPTY2D1, SQOR, SQSTM1, SREBF1, SRP19, SRP54, SRSF3, SSBP2, SSNA1, ST3GAL1, STARD3, STARD8, STARD9, STAT1, STC1, STC2, STK10, STK24, STK40, STN1, STOML1, STON1, STPG1, STT3A, STX10, STX11, STX18, STX5, STX8, STXBP6, SUCLA2, SUCO, SUDS3, SUMF2, SUSD6, SUZ12, SYCP2L, SYNE2, SYNGR2, SYS1, SYT11, SYVN1, SZRD1, TACO1, TADA3, TAF12, TAF6, TAF8, TAGLN2, TALDO1, TAMM41, TANC1, TARDBP, TBC1D1, TBC1D10A, TBC1D10B, TBC1D13, TBC1D17, TBC1D20, TBC1D23, TBC1D2B, TBC1D4, TBC1D7, TBCC, TBCD, TBL2, TBP, TBX2, TBX3, TBXAS1, TCAF2, TCAIM, TCAP, TCEAL8, TCF3, TCF7, TCIRG1, TCN2, TCTA, TCTN2, TDRP, TECPR1, TENT4A, TEX2, TFCP2, TFIP11, TFPI2, TGDS, TGFB1I1, TGFBR3, THADA, THAP11, THAP5, THOC3, THOC5, THSD4, TICAM1, TIMMDC1, TIMP3, TINAGL1, TJAP1, TK2, TKT, TLE1, TLE3, TLNRD1, TLR3, TM2D2, TM7SF3, TM9SF4, TMBIM1, TMBIM6, TMED1, TMED4, TMED7, TMED8, TMED9, TMEM100, TMEM107, TMEM115, TMEM123, TMEM126B, TMEM127, TMEM131L, TMEM140, TMEM14C, TMEM150A, TMEM164, TMEM175, TMEM183A, TMEM184C, TMEM203, TMEM204, TMEM209, TMEM234, TMEM260, TMEM33, TMEM39B, TMEM41B, TMEM44, TMEM50B, TMEM51, TMEM62, TMEM63A, TMEM64, TMEM9, TMEM91, TMEM94, TMEM9B, TMTC2, TMX2, TMX4, TNFAIP1, TNFRSF10D, TNFRSF1A, TNFRSF4, TNIP1, TNR, TNRC6A, TNS3, TOB2, TOM1, TOMM5, TOP2B, TOPBP1, TOR1A, TOR1AIP1, TOR1B, TPCN1, TPGS2, TPM1, TPP1, TPST2, TRAF7, TRAK1, TRAK2, TRAM1, TRAPPC12, TRAPPC8, TRIAP1, TRIM11, TRIM13, TRIM16, TRIM21, TRIM3, TRIM35, TRIM8, TRIP4, TRIT1, TRMT2B, TRNAU1AP, TRPC4AP, TRPM4, TRPV2, TSC22D2, TSC22D3, TSG101, TSKU, TSLIG3C, TSPAN12, TSPAN15, TSPAN31, TSPYL4, TSPYL5, TSTD2, TTC14, TTC31, TTLL5, TUBA1A, TUBA1B, TUBB2A, TUBB2B, TUBD1, TUBG2, TUBGCP2, TUBGCP6, TULP4, TUSC3, TXNDC11, TYMP, TYRO3, TYW1, UBA5, UBA7, UBC, UBE2D1, UBE2D4, UBE2H, UBE4B, UBL4A, UBL7, UBLCP1, UBOX5, UBQLN1, UBR3, UBR5, UGDH, UGP2, UHMK1, UIMC1, ULBP2, ULK2, UNC13B, UNC50, UNC5B, UNC93B1, URM1, USB1, USO1, USP13, USP18, USP24, USP25, USP33, USP39, USP42, USP46, UTP4, UVSSA, VAPA, VAT1, VBP1, VCL, VCP, VCPIP1, VDAC2, VDAC3, VIPR1, VKORC1, VMA22, VOPP1, VPS13B, VPS16, VPS25, VPS26A, VPS26C, VPS28, VPS37A, VPS45, VPS51, VPS72, VSIR, VTI1A, WAPL, WARS1, WASF2, WASHC2A, WASHC5, WBP2, WDFY1, WDR1, WDR13, WDR19, WDR55, WDR6, WDR73, WDR91, WFDC1, WIPI1, WNT2B, WRAP73, WSB2, WTAP, WWC3, WWP2, XAB2, XKR6, XKRX, XPC, XPNPEP1, XPNPEP3, XPO7, XPR1, YAP1, YIF1B, YIPF1, YIPF3, YIPF4, YIPF5, YJU2B, YME1L1, YPEL4, YPEL5, YTHDF3, YWHAZ, ZBTB16, ZBTB2, ZBTB35, ZBTB38, ZBTB46, ZBTB8A, ZC3H10, ZC3H12C, ZC3H6, ZC3H7B, ZC3HAV1, ZC3HC1, ZCCHC14, ZDHHC12, ZDHHC14, ZDHHC20, ZDHHC6, ZDHHC7, ZDHHC8, ZFAND3, ZFAND4, ZFAND6, ZFP36, ZFP36L1, ZFP91, ZFX, ZFYVE1, ZFYVE19, ZFYVE21, ZFYVE28, ZGPAT, ZHX2, ZHX3, ZMAT5, ZMIZ1, ZMPSTE24, ZMYM5, ZNF134, ZNF160, ZNF207, ZNF211, ZNF224, ZNF250, ZNF26, ZNF263, ZNF28, ZNF284, ZNF32, ZNF331, ZNF335, ZNF362, ZNF366, ZNF394, ZNF395, ZNF407, ZNF43, ZNF440, ZNF451, ZNF461, ZNF462, ZNF467, ZNF484, ZNF493, ZNF511, ZNF518A, ZNF518B, ZNF528, ZNF552, ZNF557, ZNF562, ZNF570, ZNF574, ZNF585B, ZNF597, ZNF611, ZNF654, ZNF684, ZNF687, ZNF689, ZNF691, ZNF708, ZNF710, ZNF76, ZNF770, ZNF789, ZNF808, ZNF823, ZNF830, ZNF875, ZNFX1, ZW10
Column: NIHMS1624031-supplement-1624031_Supp_Tab4.xlsx-Cluster_21_SS2-Capillary_Intermediate_1
Caption: SCN7A and glutamate receptor GRIA1 suggest alveolar fibroblasts are excitable cells with glutamatergic input (**Supplementary Table 4**)

Genes (351): A2M, ABCB1, ACKR1, ACTB, ACTG1, ACTN1, ADAMTS1, ADAMTS4, ADAMTS9, ADGRL4, ADM5, ANGPT2, ANP32B, APOLD1, APRT, ARID5A, ARID5B, ASPH, ATP5MC2, BACE2, BCAM, BHLHE40, BZW2, C11orf96, C1orf54, C2CD4B, C7, CCDC3, CCDC85B, CCL14, CCL2, CCN1, CCN2, CD200, CD320, CD34, CD55, CD79B, CDA, CDC37, CDC42EP3, CDKN1A, CFAP20, CFI, CLEC2B, CLU, CMIP, CNIH1, COL15A1, COMMD6, COTL1, COX7A2L, CPLX1, CPVL, CPXM2, CRHBP, CST3, CTSC, CYSLTR1, CYTL1, CYYR1, DDX21, DIPK2B, DLC1, DNASE1L3, DUSP23, EBF1, EEF1A1, EEF1B2, EEF1D, EEF1G, EEF2, EGLN1, EGR1, EGR2, EGR3, EHD4, EIF2S3, EIF3D, EIF3E, EIF3F, EIF3G, EIF3H, EIF3L, EIF3M, EIF4B, EIF5A, ELOC, ENO1, ENPP2, EPS8, ESM1, ETS2, EVL, FAM110D, FAM13C, FAM241A, FAM43A, FAU, FBL, FKBP11, FOXC1, FOXO1, FXYD5, GADD45A, GAPDH, GASK1B, GJA1, GNL3, GSN, HAPLN3, HBEGF, HMGN1, HNRNPA1, HNRNPH1, HSP90AB1, HSPB1, HSPD1, HSPE1, HSPG2, ID2, IFITM1, IGFBP2, IGFBP7, IGLL5, IL6, IMPDH2, INHBB, INSR, ITPKC, IVNS1ABP, JCHAIN, LAMC1, LAPTM4B, LDHA, LDHB, LGALS3, LITAF, LMCD1, LPAR6, LRG1, LRRC70, LRRC8C, LSM2, LXN, LY96, LYRM1, MALL, MARCKSL1, MAT2A, MCTP1, MCUB, MEF2C, MEOX1, MEOX2, MGLL, MGP, MLEC, MPZL2, MTHFD2, MYC, MYL9, NACA, NAP1L1, NASP, NCOA7, NDRG1, NECTIN2, NET1, NHP2, NME1, NNMT, NOP16, NOP53, NPC2, NPM1, NR4A1, NR4A2, NRN1, NRP1, NUAK1, OLFM1, PABPC1, PALMD, PCDH17, PDE2A, PFDN5, PFKP, PIM1, PITPNC1, PKM, PKP4, PLS3, PLVAP, PNP, POLE4, POLR1D, POSTN, PPP3CA, PRCP, PRDX4, PRDX6, PRXL2A, PTMA, PTMS, RACK1, RBP5, RBP7, RCAN1, RDX, RELL1, RFK, RGCC, RHOU, RND1, RPL10, RPL10A, RPL11, RPL12, RPL13, RPL13A, RPL14, RPL15, RPL17, RPL18, RPL18A, RPL19, RPL21, RPL22, RPL22L1, RPL23, RPL23A, RPL24, RPL26, RPL27, RPL27A, RPL28, RPL29, RPL3, RPL30, RPL31, RPL32, RPL34, RPL35, RPL35A, RPL36, RPL36A, RPL37, RPL37A, RPL38, RPL39, RPL4, RPL41, RPL5, RPL6, RPL7, RPL7A, RPL8, RPL9, RPLP0, RPLP1, RPLP2, RPS10, RPS12, RPS13, RPS14, RPS15, RPS15A, RPS16, RPS17, RPS18, RPS19, RPS2, RPS20, RPS21, RPS23, RPS24, RPS25, RPS27, RPS27A, RPS28, RPS29, RPS3, RPS3A, RPS4X, RPS5, RPS6, RPS7, RPS8, RPS9, RPSA, RPSA2, RSL1D1, RSL24D1, RUNDC3B, SDCBP, SEC11A, SELE, SELENOH, SELENOM, SELENOW, SELP, SEMA6B, SERBP1, SESN3, SFTPC, SIK1, SLC25A25, SLC25A5, SLC25A6, SLC2A3, SMDT1, SNRPD1, SNRPE, SNX3, SOCS3, SOX17, SPARCL1, SPP1, SPRY1, STK17A, SWAP70, TAGLN, TCF4, TESC, THBS1, TM4SF1, TM4SF18, TMEM70, TMEM88, TPD52L1, TPT1, TRIB1, TSC22D1, TSHZ2, TSNAX, TSPAN13, TSPAN7, UBA52, UGCG, UPP1, UQCRB, UQCRH, UXT, VCAM1, VIM, VWA1, YBX1, ZFAND5, ZFP36L2, ZNF385D
Column: NIHMS1624031-supplement-1624031_Supp_Tab4.xlsx-Cluster_22-Bronchial_Vessel_1
Caption: SCN7A and glutamate receptor GRIA1 suggest alveolar fibroblasts are excitable cells with glutamatergic input (**Supplementary Table 4**)

Genes (326): A2M, ABCB1, ABL2, ACTB, ACTG1, ADAMTS1, ADAMTS9, ADGRL4, ADM, ADRB1, AHR, AKAP12, APOL4, APOLD1, AREG, ARF4, ARF6, ARID5A, ATF3, ATP1B3, B3GNT5, BAG3, BCL10, BCL3, BEX5, BHLHE40, BMP6, BTG2, BZW1, C11orf91, C11orf96, C12orf57, C1orf52, C1orf54, C1orf56, CA2, CCL2, CCN1, CCN2, CCNL1, CD200, CD300LG, CD34, CD36, CDC37, CDC42EP1, CDC42EP3, CDC42SE1, CDK17, CDKN1A, CEBPD, CFAP20, CHD1, CLEC14A, CLEC2B, CLIC4, COL15A1, COL4A1, COQ10B, COX17, CP, CRHBP, CSRNP1, CTNNB1, CX3CL1, CXCL12, CYCS, CYP51A1, CYTH2, CYYR1, DCAF13, DDX21, DDX3X, DDX5, DEPP1, DIPK2B, DLC1, DNAJA1, DNAJB6, DNTTIP2, DUSP5, EGR1, EGR3, EHD4, EIF1, EIF3E, EIF3I, EIF3J, EIF4G2, ELF1, ELOC, ELOVL5, EMP1, ENPP2, ESAM, ESM1, ETS2, ETV6, F8, FAM110D, FAM133B, FAM13C, FAM43A, FBLN5, FMO2, FN1, FOS, FOSB, FOSL2, FUS, GADD45A, GADD45B, GJA1, GNAI3, GTF2B, H2AZ1, H3-3B, HAT1, HBEGF, HNRNPA1, HNRNPA2B1, HNRNPDL, HNRNPF, HNRNPH1, HNRNPM, HSP90AB1, HSPA8, HSPD1, ID2, IDI1, IFI16, IFI6, IFIT1, IFIT2, IFIT3, IFITM1, IFITM2, IFITM3, IGFBP2, IGFBP3, IGLL5, ILF2, INSIG1, INSR, IRF1, IRF2BPL, IRF7, ISG15, ITM2A, ITPRIP, IVNS1ABP, JMJD1C, JUNB, KDM6B, KLF10, KLF6, LDHA, LDHB, LDLR, LITAF, LMCD1, LMNA, LPAR6, LRRC32, LYZ, MAFF, MAGOH, MAT2A, MCL1, MEF2C, MGLL, MIDEAS, MIDN, MLEC, MRPL33, MSX1, MT1M, MT1X, MT2A, MX1, MYADM, MYC, MYCT1, MYL9, NAMPT, NEDD9, NFE2L2, NIP7, NNMT, NPM1, NR4A1, NR4A2, PALMD, PCDH17, PCF11, PELI1, PER2, PFDN2, PFKFB3, PGK1, PICALM, PIM1, PISD, PLAUR, PLEKHF2, PLPP2, PLPP3, PLSCR1, PLVAP, PNP, POMP, PPP1R14A, PRDM1, PRMT1, PRXL2C, PSMD12, RAB20, RAB5A, RAP1B, RAPGEF4, RASGRP3, RBM7, RBM8A, RBMX, RBP7, RBPMS, RCAN1, RDX, RELL1, RGCC, RGS1, RND3, RNF122, RNF138, RPIA, RPL17, RPS10, RRP7A, RSL24D1, RUNDC3B, SAR1A, SARAF, SCGB3A2, SDCBP, SDE2, SERPINE2, SERPINH1, SERTAD1, SERTAD3, SF1, SFPQ, SFTPC, SGK1, SIK1, SLC1A5, SLC25A25, SLC25A5, SLC2A3, SLPI, SMU1, SNAI1, SNRPB2, SNRPD1, SNX3, SOCS2, SOCS3, SOS1, SOX17, SPARCL1, SPRY1, SRGN, SRSF2, SRSF3, SRSF5, SRSF6, SRSF7, STARD4, STC2, STOM, STX12, SUB1, SWAP70, TAF7, TAP1, TCEAL2, TCEAL9, TCF4, TFPI2, TGIF1, THBD, TM4SF1, TM4SF18, TMEM70, TMEM88, TMSB15A, TNFRSF12A, TOB1, TPD52, TPM4, TPSAB1, TRA2A, TRIB1, TSC22D1, TSC22D2, TSPAN13, TUBA1B, TUBB4B, TYROBP, U2AF1, UAP1, UBC, UBE2D3, UBE2J1, UGCG, ULBP2, VASP, VWA1, WARS1, WSB1, YBX3, YWHAH, ZC3HAV1, ZFAND5, ZFP36, ZNF593, ZYX
Column: NIHMS1624031-supplement-1624031_Supp_Tab4.xlsx-Cluster_23-Bronchial_Vessel_2
Caption: SCN7A and glutamate receptor GRIA1 suggest alveolar fibroblasts are excitable cells with glutamatergic input (**Supplementary Table 4**)

Genes (801): A4GALT, ABCE1, ABHD17B, ABHD2, ACADS, ACKR2, ACKR3, ACKR5, ACTN1, ADAM10, ADAMTS4, ADAMTS9, ADD3, ADGRG3, ADIRF, ADSS2, AGPAT5, AIG1, AKAP12, AKR1C1, AKR1C3, ALDH1A1, ALDH1A2, ALDH3A2, AMD1, ANGPT2, ANGPTL2, ANKH, ANXA2, ANXA4, ANXA5, AP2A2, APEX1, APOD, APOLD1, APP, ARID5B, ARL4A, ARL6IP1, ASGR1, ASPH, ATP1B3, ATP2B1, ATP5F1A, ATP5F1B, ATP5F1E, ATP5MC1, ATP5MC2, ATP5MK, ATP5PB, ATP5PO, ATP6V0B, ATP6V1F, B3GNT7, BACE2, BATF3, BCAP29, BCAP31, BCAR1, BCAT1, BCL7C, BEX3, BEX4, BIN1, BLVRB, BORCS7, BRIX1, BZW2, C11orf96, C17orf67, C1QBP, C1orf198, C1orf21, C6orf141, CALHM2, CALHM6, CALM2, CALU, CAMKK2, CAPG, CAPZB, CARD10, CASK, CASP4, CAST, CBX5, CCDC47, CCDC80, CCL21, CCNDBP1, CCT2, CCT3, CCT4, CCT5, CCT6A, CCT8, CD151, CD200, CD47, CD55, CD59, CD63, CD9, CDC42EP2, CDC42EP5, CDKN2C, CEP68, CFAP298, CFAP97, CFH, CFI, CHCHD10, CHRDL1, CHST12, CHST15, CISD1, CKS1B, CLU, CNIH1, CNKSR3, CNPY2, COA4, COL6A1, COL6A2, COLEC12, COMMD6, COMT, COPRS, COX4I1, CPNE3, CRACR2B, CREB5, CREM, CRIP1, CRTAC1, CSGALNACT1, CST3, CSTB, CTHRC1, CTSD, CTSF, CTSH, CTSL, CTSZ, CUTA, CXXC5, CYB5R3, CYC1, CYCS, DAB2, DAD1, DBN1, DCAF13, DCTN2, DCTPP1, DCXR, DDX10, DDX21, DEGS1, DEK, DHODH, DIMT1, DIPK2B, DKK3, DMAC1, DMKN, DMTN, DNASE2, DNPH1, DPP4, DSP, DTX1, DYNLL1, DYNLT1, EBNA1BP2, EBP, EBPL, ECSCR, EDEM2, EEA1, EEF1A1, EEF1D, EEF1G, EEF2, EEIG1, EFCC1, EFEMP1, EFNA1, EFNA5, EHD1, EHD2, EIF2A, EIF3B, EIF3D, EIF3E, EIF3F, EIF3H, EIF3I, EIF3K, EIF3L, EIF3M, EIF4A3, EIF4E, ELK3, ELN, ELOC, ELOVL1, EMILIN1, EML4, ENDOD1, ENO1, ENOSF1, EPHX1, ERCC1, ERGIC3, ERICH1, ESD, F2R, FABP4, FABP5, FAM107B, FAM162B, FAM174B, FAM3C, FAM43A, FAM50A, FAM89A, FBL, FCGRT, FDPS, FDX1, FGL2, FHL1, FHL2, FHL3, FILIP1, FILIP1L, FKBP4, FLNC, FLT4, FMOD, FN1, FRMD4B, FRMD6, FSCN1, FTL, FUNDC2, FXYD6, GABARAPL2, GADD45GIP1, GAPDH, GAS7, GDI2, GFUS, GGA1, GGT5, GGTA1, GJA1, GLIPR2, GLRB, GLT8D2, GNAS, GNG11, GNG12, GNL3, GPATCH2, GPATCH4, GPM6A, GRAP, GRN, GSTA4, GSTP1, GTF3A, GUCY1A1, GUSB, GYPC, H1-0, HDAC2, HEBP1, HEBP2, HES4, HEXB, HIC1, HIGD2A, HINT1, HM13, HMGN1, HMGN3, HMOX1, HMOX2, HNRNPA1, HNRNPK, HOMER3, HOXD8, HOXD9, HPF1, HRCT1, HS3ST1, HSD3B7, HSP90AB1, HSPA2, HSPA5, HSPA8, HSPA9, HSPB1, HSPD1, HSPE1, HTRA1, HYCC1, IARS2, IFRD2, IFT25, IFT43, IFT57, IGF1, IGFBP5, IGFBP7, IL7, IMPDH1, INKA2, INSIG2, IQCK, IRF8, ITGB1BP1, ITSN1, JUP, KANK3, KBTBD11, KCTD17, KLF6, KLHL4, KPNA2, KPNB1, KRT18, KRTCAP2, LAMA4, LAMC1, LAMTOR5, LAPTM5, LAYN, LGALS1, LGALS3, LIF, LIMS1, LMNA, LMO2, LOX, LRATD1, LRG1, LRPAP1, LRRC70, LRRN4CL, LSP1, LTBP4, LY96, LYN, LYPLA1, LYVE1, MAF, MAGED1, MAN1A1, MAP1B, MAP1LC3A, MAP7D3, MAPK7, MARCHF3, MARCKS, MARCKSL1, MAT2A, MCFD2, MDFIC, MDH1, MDH2, MEDAG, MEGF6, MFAP2, MFAP4, MGLL, MGST1, MGST2, MGST3, MICOS13, MIF, MMP14, MMP2, MMRN1, MORF4L2, MPP7, MPST, MRC1, MRPL11, MRPL14, MRPL15, MRPL32, MRPS6, MSMP, MTCH2, MTDH, MTUS1, MYC, MYDGF, MYH10, MYL6B, MZT2A, MZT2B, NAA20, NACA, NARF, NAXE, NDN, NDRG1, NDUFA13, NDUFAF4, NDUFB2, NDUFS7, NFIA, NHP2, NHSL1, NIBAN1, NICOL1, NIFK, NINJ1, NIP7, NME1, NMNAT2, NNMT, NOP16, NOP53, NOP56, NOP58, NPM1, NR2F1, NR2F2, NRP2, NT5E, NTAN1, NTN1, NTS, NUCLEOLIN, NUDT4, NUTF2, NXN, NXT1, OAF, OAT, OAZ1, OCIAD1, ODC1, OST4, P3H2, P4HA3, PA2G4, PABPC1, PACSIN2, PAICS, PAK1IP1, PALM, PARD6G, PARVA, PCBD1, PCBP2, PDCD5, PDE1A, PDE2A, PDGFA, PDGFC, PDLIM3, PDLIM4, PDPN, PEBP1, PEPD, PERP, PFDN2, PFDN5, PGAP4, PGF, PGLS, PGM1, PGM2L1, PGM5, PHB1, PHLDB2, PHPT1, PIEZO2, PIGT, PKHD1L1, PKM, PLAC9, PLBD1, PLEKHO2, PLIN5, PLP2, PLPP1, PMF1, PMP22, PMVK, PNMA1, PNO1, PNPLA2, POLD2, POLR1D, POLR2L, POR, PPARG, PPDPF, PPFIBP1, PPIA, PPIC, PPP1R14B, PPP1R2, PPP2R1A, PRDX1, PRDX4, PRDX5, PRELID1, PRELP, PRKAA2, PRKCZ, PROCR, PROX1, PRR5, PRXL2A, PRXL2C, PTGES2, PTMS, PTPN14, PTPN3, PTPRE, PTRH2, PTX3, PXDC1, QSOX1, RAB11A, RAB11FIP1, RAB11FIP5, RAB31, RAB32, RAB3IL1, RACK1, RADIL, RALGDS, RAN, RARRES2, RASD1, RASGRP3, RASSF9, RBP1, RBPMS, RCAN1, RCN2, REEP5, RELN, REXO2, RGS16, RHBDD2, RHEB, RHOD, RHOJ, RNASE4, RNASEH2C, RNF126, RNF149, ROBO3, RORA, RPL10, RPL10A, RPL11, RPL12, RPL13, RPL13A, RPL14, RPL15, RPL18, RPL18A, RPL19, RPL21, RPL22, RPL23, RPL23A, RPL24, RPL26, RPL27A, RPL28, RPL29, RPL3, RPL30, RPL31, RPL32, RPL34, RPL35, RPL35A, RPL36, RPL37A, RPL39, RPL4, RPL41, RPL5, RPL6, RPL7, RPL7A, RPL8, RPL9, RPLP0, RPS11, RPS12, RPS13, RPS14, RPS15, RPS15A, RPS16, RPS17, RPS18, RPS19, RPS2, RPS20, RPS21, RPS23, RPS24, RPS27A, RPS28, RPS3, RPS3A, RPS4X, RPS4Y1, RPS5, RPS6, RPS7, RPS8, RPS9, RPSA, RRS1, RSL1D1, RTKN, RTRAF, RWDD1, S100A10, SAT2, SCARA3, SCCPDH, SCN3B, SCN9A, SCNN1B, SCRN1, SDCBP, SEC11A, SEC14L2, SEC61B, SELENOM, SELENOP, SELENOW, SEMA3A, SEMA3D, SEPTIN6, SERINC5, SFRP1, SFTPA1, SFTPA2, SFTPC, SGCE, SH3GL1, SHC1, SIRPA, SLC16A11, SLC24A1, SLC25A3, SLC25A6, SLC27A3, SLC35E4, SLC38A1, SLC38A2, SLC39A14, SLC41A3, SLC43A2, SLC43A3, SLC7A1, SLC9D1, SLCO2B1, SLPI, SMAD1, SMAGP, SMARCA1, SMIM19, SMOC1, SMS, SMTN, SMYD2, SNCA, SNCG, SNRPB, SNRPD1, SNRPD2, SNTB2, SNX2, SPHK1, SPSB1, SQOR, SQSTM1, SRI, SRM, SRPRB, SSB, SSBP1, ST13, STAB2, STING1, STIP1, STMN1, STOML2, STON2, STX7, SULF2, SVIL, SYNM, SYPL1, TBCA, TBCB, TBX1, TC2N, TCTN3, TECR, TEX264, TFF3, TFPI, TGFB3, TGFBI, THBD, TIMM13, TIMP1, TIMP2, TIPE1, TIPE3, TM4SF18, TMBIM4, TMED9, TMEM106C, TMEM120A, TMEM14C, TMEM205, TMEM70, TMEM98, TMOD1, TMX4, TOMM20, TOMM40, TOMM5, TPBG, TPD52L2, TPM4, TPPP3, TRAPPC5, TRAPPC6A, TRIB3, TRIM47, TRIOBP, TRIP6, TSHZ2, TSPAN4, TSPAN5, TTF1, TTN, TUBA1A, TUBA1C, TUBA4A, TUBB, TUBB2A, TUBB4B, TUBB6, TUFM, TXN, TXNL1, TXNL4B, UBA52, UBTD1, UCP2, UFC1, UGP2, UHRF2, UQCRB, UQCRH, UROD, UTRN, UXT, VDAC1, VDAC3, VIM, VKORC1, VPS35L, WDR43, WDR46, WFS1, XBP1, YBX1, YIF1A, YIPF5, YWHAH, ZBED11, ZFP36L2, ZNF467, ZNF521, ZNF706, ZNG1E
Column: NIHMS1624031-supplement-1624031_Supp_Tab4.xlsx-Cluster_24-Lymphatic
Caption: SCN7A and glutamate receptor GRIA1 suggest alveolar fibroblasts are excitable cells with glutamatergic input (**Supplementary Table 4**)

Paper: PMC7704697 (part 11 of 30)
